Source: Rummagene, which extracts columns of genes from supplementary tables. Genes are given as human symbols even where the study used another organism, and not in the table's order.

Genes (9): C12orf57 C2 C3 C4A C5 C6 C7 C9 SUPT20H
Column: ijerph-17-01213.nxml--Child
Caption: The study involved parents of 13 children with disabilities, aged 4 to 14 (**Table 2**)  General data on the participantsC1C2C3C4C5C6C7C8C9C10C11C12C13

Paper: PMC7068330
